Gene lists read by software from the paper's tables and supplementary files (Rummagene). Names were converted to human gene symbols, whatever the organism studied; row order is not kept.

Genes (148): CRP, LEPR, PCBD2, MYZAP, MRPL55, ZRANB1, IGFBP1, NCAN, SCG3, LCN8, MZB1, HTN1, GPX1, NXPH1, FCRL4, IL6ST, ARL11, GCNT2, C18orf54, CBLN2, PFN2, MCEE, NLGN4Y, SULT1B1, IRF5, ISL1, ENOX2, NELL2, MYL4, FCGR2B, SOST, DDR1, PCDHB2, STAB2, MZF1, CEP76, PRDM4, ACTN4, PLA2G5, EVA1C, USP11, VEGFD, LCT, CMTR1, KL, CD2, YES1, GMEB2, LRRC25, MDM4, RNF31, PTPRD, GRIA4, CCL22, MCL1, GIMD1, LRSAM1, PLS3, MATN3, ATXN10, RPP30, GALNT3, EZH2, AGER, KLK11, HECW1, SAR1B, INHBC, IL36A, LIN7A, SNX17, WFIKKN1, PTS, CBLC, KRT17, FXN, CASQ1, CELA1, KAT2B, EFNA3, SLAMF7, CCL8, CD96, PROK2, IGFBP2, CLYBL, IGSF3, FABP4, IL11, C3, THRB, TMEM132A, PHB2, F11R, CXCL13, KMO, STAMBPL1, DAPK2, UBE2G2, HDAC4, NR3C2, CLK2, FOLR1, MFAP2, SHOX, PPIF, VAT1, AGO1, MIEF1, NCR2, LRP10, FABP3, HOMER2, MASP1, GSTM4, IL12B, IFNL2, RNF146, EEF2K, FGF20, TMEM119, HEY1, GRAP, ACE, YJU2, ATP1B2, SLITRK1, APLP1, IGLON5, MIA, OCIAD1, ADAMTS15, KRTAP2-4, ATP5PB, BAIAP2, S100A2, TMEM132D, DECR2, LEP, TFB2M, MMAB, KLK8, RTN4RL1, ANGPT4, KIAA2013, MICAL1, IL4, LRP8
Column: 43856_2026_1376_MOESM4_ESM.xlsx-Supplementary_data_2-protein

Genes (14): CLIC3, ATP5PB, LRRC25, EPDR1, IRF5, DHFR, CNMD, APBB1IP, VPS9D1, UBASH3A, PHB2, EEF2K, SWAP70, SIGLEC6
Column: 43856_2026_1376_MOESM6_ESM.xlsx-fig2a_vip-gene_name

Genes (66): HSF2BP, SIGLEC6, CTNNB1, ATP5PB, CTF1, KLRB1, TNFRSF14, MARVELD2, ICAM4, DHFR, IRF5, CLSTN1, ULK3, BPIFA2, FCGR3A, ECM1, CHAD, ERBB4, PRMT3, IL1RAPL1, CDK20, UBASH3A, CLIC3, F10, INSRR, VPS9D1, IL5RA, HBZ, IL21, PHB2, KLRF1, CHCHD10, CHRDL1, LRRC25, KLK8, CNMD, FAIM, PDLIM4, CKS1B, SWAP70, ENPP2, HLA-DRB3, CCL8, GRIA4, ANXA5, NAPEPLD, MAD2L1, MMGT1, CST7, DDI1, CCT7, MDK, MACROH2A1, TPMT, RELL2, APBB1IP, EEF2K, FGFBP3, BICD1, SLC3A2, C14orf93, JAKMIP3, RAB2B, EPDR1, IL1RAPL2, FRZB
Column: 43856_2026_1376_MOESM6_ESM.xlsx-fig2b-GeneSymbol

Genes (25): AMN, SPTAN1, SOST, KEL, CD79A, GPC2, ADAMTS15, KLK11, SERPINB5, LIF, IRF5, CCNA2, CTCF, FATE1, ABL1, IL7R, IFNL2, WFIKKN1, CA9, FUT3, PLK1, GALNT3, BMP2, TBC1D28, OLFM4
Column: 43856_2026_1376_MOESM7_ESM.xlsx-fig3a_right-Unnamed_0

Genes (25): GCNT2, HES5, ADCYAP1R1, RPP30, PCDHB10, EEF2K, GFRA1, CLDN1, ACAN, KLK11, GALNT3, GRIA4, LRP8, IRF5, GMPPA, FGF20, FABP6, BRD4, MDM4, NLGN1, FGFBP3, BTNL8, KAT2B, SPTLC2, PHB2
Column: 43856_2026_1376_MOESM7_ESM.xlsx-fig3b_right-Unnamed_0

Genes (28): CTSG, MBTPS1, FGF23, KLK3, MATN3, CHGB, SCG3, APOB, MEPE, PLG, CDH2, IGF1, MMP2, QSOX1, PNPLA2, IGFBP6, SERPINA1, TMEM132A, FSTL1, NOTUM, MXRA8, GZMH, CKAP4, KLK13, IL6, SPARCL1, CSF1, GAS6
Column: 43856_2026_1376_MOESM7_ESM.xlsx-fig3d_left-Unnamed_0

Genes (18): IL10, IL4, ANXA1, PTGS2, LIF, MMP2, IL18, LCN2, TGFB1, IL17A, NANOG, PIM1, POMC, ALOX5, BCL2, CCL2, IL23R, VIM
Column: 43856_2026_1376_MOESM7_ESM.xlsx-fig3d_middle-Unnamed_0

Genes (24): UBC, ASB13, UBE2C, UBE2G2, PRKN, UBA5, PSMA5, PSME2, RBBP6, UBA3, HECTD3, UBAC1, UBE2Z, CUL3, FBXL4, B2M, FGG, PSMA7, PSMB7, PSMD9, SOCS3, GAN, TPP2, HECW2
Column: 43856_2026_1376_MOESM7_ESM.xlsx-fig3d_right-Unnamed_0

Genes (147): LRP10, ZRANB1, NELL2, MCEE, CLK2, EZH2, NLGN4Y, MIA, LEPR, GMEB2, RPP30, SULT1B1, HEY1, KRT17, CELA1, IL11, SOST, IGSF3, ATP5PB, HTN1, RTN4RL1, ENOX2, CBLN2, S100A2, NCAN, GSTM4, USP11, PRDM4, LCN8, SLAMF7, LCT, ATXN10, KRTAP2-4, IGLON5, FCGR2B, LRSAM1, DDR1, CLYBL, C18orf54, GPX1, THRB, MZB1, KMO, FABP4, ACTN4, CBLC, LRRC25, MICAL1, PPIF, HDAC4, TMEM132A, SHOX, IL36A, F11R, PCDHB2, MMAB, ISL1, INHBC, MYL4, MZF1, DECR2, OCIAD1, IFNL2, EVA1C, ADAMTS15, IGFBP2, MASP1, BAIAP2, FGF20, HOMER2, PFN2, VAT1, SCG3, ACE, SAR1B, CD2, NXPH1, KL, MATN3, PTPRD, IL6ST, RNF146, GRAP, NR3C2, GRIA4, C3, IRF5, ATP1B2, IGFBP1, PROK2, PCBD2, PTS, KLK11, LIN7A, PLA2G5, IL4, DAPK2, VEGFD, CEP76, EEF2K, KLK8, AGO1, TFB2M, LRP8, GCNT2, ANGPT4, TMEM132D, STAB2, STAMBPL1, KAT2B, CMTR1, MRPL55, MIEF1, HECW1, LEP, MDM4, TMEM119, NCR2, EFNA3, MCL1, CXCL13, GIMD1, MFAP2, RNF31, FOLR1, YJU2, PHB2, MYZAP, WFIKKN1, YES1, SLITRK1, UBE2G2, AGER, CD96, CRP, CCL8, APLP1, FXN, FCRL4, FABP3, PLS3, SNX17, KIAA2013, CCL22, GALNT3, IL12B, CASQ1
Column: 43856_2026_1376_MOESM9_ESM.xlsx-fig5d_heatmap-Unnamed_0

Genes (17): UBE2G2, EEF2K, LRP8, GMEB2, FABP4, CD2, APLP1, C18orf54, USP11, EVA1C, ENOX2, TMEM132A, CRP, ATP5PB, IGSF3, SCG3, IL36A
Column: 43856_2026_1376_MOESM10_ESM.xlsx-fig6a_mPTB-Gene_Name; 43856_2026_1376_MOESM10_ESM.xlsx-fig6a_sPTB-Gene_Name

Paper: PMC12902018
